Source: Rummagene, which extracts columns of genes from supplementary tables. Genes are given as human symbols even where the study used another organism, and not in the table's order.

Genes (108): EFTUD2 PFAS ATP2A3 UTP18 EIF4A3 YWHAE SLC25A11 POLR2A SUMO2 NME2 RAC3 PSMD3 NHERF1 MRPS23 TOP2A TAF15 PAFAH1B1 TK1 SRSF2 CLTC LUC7L3 KPNB1 PYCR1 GNA13 MYH10 MRPL10 SLC25A10 KRT19 ACOX1 CRK ORMDL3 H3-3B MYO18A FASN TBCD RPL26 RPL27 CPD ATP5PD DHRS7B P4HB PRPF8 DCXR SRSF1 PSMD11 RPL19 PSMD12 COASY PSMB6 MYO1C ACACA TXNDC17 NSF PSMB3 NME1-NME2 TRIM25 DDX42 AP2B1 KRT15 STAT3 ERBB2 PSME3 RNF213 TMEM256 MIEN1 SYNGR2 ACADVL GOSR1 ARHGDIA KRT13 FLII PHB1 C1QBP ALDOC STAT5B NPEPPS RAB37 SUPT6H SRP68 SUPT4H1 EIF1 EIF5A RPL38 LRRC59 NPLOC4 UNC13D ELAC2 ENO3 SLC39A11 ANKFY1 KRT14 COA3 RPL23A PNPO LLGL2 VAMP2 LGALS3BP VPS53 CHD3 MRPS7 RPL23 TRIM47 ALYREF KRT16 PFN1 TACO1 GALK1 NME1
Column: pone.0100864.s004.xlsx-Supplementary_file_4_txt_RSWMat-HGNC_Symbol
Caption: were found to share at least one common exon junction with our RSW results (**Table S4**)  Overlap between RSW results with exon junctions of protein isoform IDs identified by another SKBR3 study. (XLSX)  Click here for additional data file

Genes (227): TTC19 RABEP1 PTGES3L-AARSD1 ITGB4 PLEKHH3 MYO19 MYBBP1A SRP68 DPH1 FN3KRP KRT19 DDX42 OXLD1 SENP3 EVPL SPNS2 NSRP1 PELP1 RANGRF TUBG2 ACLY ORMDL3 GRB7 UBE2O SEC14L1 ATP5MC1 PSMB6 CNP MKS1 NCOR1 FKBP10 HGS TOM1L1 SHBG NUP85 NKIRAS2 SUPT4H1 EXOC7 ACTG1 EIF1 CBX4 RUNDC1 SLC26A11 CANT1 RAB5C SLC38A10 MED24 NEURL4 RPA1 NAA38 DUS1L GRN NPLOC4 CDK12 SLC25A10 SLC43A2 CTDNEP1 DCXR RAC3 TNFSF12-TNFSF13 FLII NT5C3B ELP5 TEN1 SRSF2 MIF4GD TOP2A CASC3 FASN TMEM94 RNF167 CDC6 ELAC2 ARL17A TBC1D3G SSH2 SAT2 TBC1D3H TBC1D16 MYO18A GGNBP2 MAFG PYCR1 ERBB2 BAIAP2 TBC1D3F YBX2 LLGL2 WSB1 BLMH SUPT6H HID1 KAT2A ENDOV TMC6 AP2B1 TIMP2 SYNGR2 GIT1 TVP23C-CDRT4 EFTUD2 COPS3 NOL11 H3-3B C17orf58 ANKRD13B NME1-NME2 ACOX1 PHF23 BLTP2 PLD2 CARD14 RHBDF2 MPRIP LRRC45 TLCD1 SMG8 POLDIP2 ACBD4 ASPSCR1 NAT9 TVP23B STARD3 RPL23A SLC25A19 PGAP3 RAPGEFL1 GPS1 DCAF7 SLC25A35 KDM6B FXR2 ABCA5 PCYT2 SIRT7 SLC46A1 SMARCD2 TRPV1 MYH10 INPP5K ENGASE MRPS7 ATP2A3 OGFOD3 MRPL58 AARSD1 CAMTA2 RNF213 LRRC75A COX11 CACNB1 GAA PSMC5 KIF1C SCRN2 SRSF1 CLTC HEXD POLG2 GSDMB PIGL SECTM1 PGS1 GABARAP STRADA RECQL5 TSR1 MRPL10 DUSP14 NDUFAF8 MINK1 TBCD TRIM47 CCDC57 SRR FOXK2 NHERF1 UNC13D MIEN1 CXCL16 ARHGDIA ARL16 ZNF207 SLC25A39 RSAD1 CHMP6 CSNK1D PPP1R27 YWHAE TNFSF13 PAFAH1B1 RPL38 ZNHIT3 COG1 SHMT1 SPATA20 AFMID ZNF232 DNAJC7 KPNB1 SREBF1 LUC7L3 TK1 DNAH17 TRAF4 RNASEK RPL26 MRPL45 BPTF PCGF2 SARM1 ALDOC USP36 SPAG5 ACADVL CHD3 VMP1 SMARCE1 PITPNM3 RPL19 LGALS3BP ST6GALNAC2 WIPI1 ALKBH5 MLLT6 TBC1D3 STAT5B
Column: pone.0100864.s005.txt--GeneSymbol
Caption: two or more reads. A list of novel candidate spliced regions is provided in **Table S5**  A list of novel splice junctions reported by RSW algorithm for human breast cancer chromosome 17 RNA-Seq data. (TXT)  Click here for additional data file

Paper: PMC4084626
